Paper: PMC12362690
Gene lists read by software from the paper's tables and supplementary files (Rummagene). Names were converted to human gene symbols, whatever the organism studied; row order is not kept.

Column: mmc6.xlsx-Sheet1-Symbol
Genes (2003): AACS AADACL4 ABAT ABCA12 ABCB1 ABCC1 ABCG2 ABHD5 ABI2 ABRA ABRAXAS1 ABTB2 ABTB3 ACACA ACAP3 ACOT1 ACOT2 ACP2 ACSL1 ACSL6 ACTL6A ACTR5 ACYP1 ADAM32 ADAMTS17 ADAMTS2 ADAMTS9 ADAP1 ADAR ADCY10 ADCYAP1R1 ADD2 ADGB ADGRF4 ADGRL1 ADI1 ADORA2A ADPRS ADRA1A ADRA1B ADSS2 AEN AFF2 AFG2B AHNAK AHNAK2 AK4 AKIRIN2 ALAS1 ALDH3B1 ALG8 ALKBH1 ALKBH3 ALKBH4 ALPK1 AMY2A AMZ1 ANAPC16 ANGPTL2 ANGPTL4 ANGPTL5 ANK1 ANK2 ANKDD1A ANKH ANKMY1 ANKRD1 ANKRD17 ANKRD34A ANKRD50 ANKRD6 ANKRD9 ANO9 ANP32E ANTXR2 AP1S1 AP4B1 APCDD1 APIP APOBEC2 APOLD1 AQP11 AR ARHGAP20 ARHGAP42 ARHGAP6 ARHGEF26 ARHGEF37 ARHGEF4 ARID5A ARL11 ARL15 ARL9 ARPC5L ARRDC2 ARSA ARSD ART4 ASH2L ASNSD1 ASPH ASPHD2 ASPM ASTE1 ATAD1 ATAD5 ATF3 ATG16L1 ATIC ATL1 ATP10D ATP1B1 ATP5MF ATP6V1C1 ATP8A1 ATRIP ATRN ATRNL1 ATXN7 AXIN1 B2M B3GAT3 B3GNT4 B3GNT7 B4GALNT4 BACE1 BAG5 BARD1 BAZ1A BBLN BCHE BCL2L14 BCLAF1 BCO1 BDKRB1 BEAN1 BEST1 BEST4 BET1L BFAR BID BLM BLTP3A BMP15 BMP2 BPI BRAT1 BRD2 BRD3OS BRICD5 BRIP1 BRIX1 BTBD19 BTBD2 BTBD3 BTN1A1 C10orf143 C10orf71 C15orf61 C17orf58 C17orf75 C19orf12 C1R C1S C1orf116 C1orf159 C1orf198 C1orf52 C1orf74 C2 C2orf76 C3orf38 C3orf52 C4BPA C7orf25 CA2 CABP2 CACNA1D CACNA1G CACNB2 CACTIN CALB2 CALCOCO2 CALCRL CALD1 CALHM3 CALHM4 CALHM5 CALN1 CAMK1G CAMK2N1 CAMKMT CAMSAP1 CARD11 CARD19 CARF CARNMT1 CARTPT CASP10 CASP6 CASP7 CASP8 CAV1 CBARP CBFA2T3 CBLL1 CBX1 CCDC141 CCDC149 CCDC170 CCDC174 CCDC177 CCDC28A CCDC50 CCDC51 CCDC69 CCDC73 CCDC80 CCDC83 CCDC88C CCL13 CCL19 CCL20 CCL26 CCL4 CCN4 CCNI CCNK CD1B CD244 CD247 CD300E CD3D CD3E CD40 CD55 CD74 CDC123 CDC14B CDC25A CDC37L1 CDC42EP4 CDC6 CDC7 CDCA8 CDCP1 CDH11 CDH13 CDH17 CDH5 CDHR4 CDK12 CDK9 CDKN1A CDKN2AIP CDR2 CDYL2 CELA2A CELF3 CEMIP CENPH CENPI CENPL CENPM CENPO CENPT CENPU CEP135 CEP15 CEP43 CEP76 CERS1 CERS5 CETP CFAP221 CFAP43 CFAP45 CFAP61 CFD CFDP1 CGAS CHAC1 CHAD CHADL CHAF1A CHAF1B CHCHD10 CHD1L CHEK1 CHN2 CHRNA6 CHST15 CHST4 CHTF8 CIB1 CIITA CIMIP1 CKAP4 CKB CLCN5 CLDN11 CLEC19A CLEC2D CLEC3B CLIC2 CLIC4 CLN5 CLRN1 CLUL1 CLYBL CMC4 CMKLR2 CMPK2 CMTM3 CMTR1 CNGA4 CNGB1 CNKSR3 CNP CNPY2 CNTF CNTRL COBL COCH COL12A1 COL15A1 COL1A2 COL21A1 COL25A1 COL27A1 COL28A1 COL3A1 COL6A2 COL6A3 COL9A3 COLEC11 COLQ COMMD8 COMP COPG1 COQ2 COQ5 CORO1C COTL1 COX16 COX6A1 COXFA4L3 CPAP CPEB1 CPED1 CPN2 CPOX CPSF7 CPT1A CPTP CPZ CR1 CRB2 CREB3L2 CREBBP CREBL2 CREBRF CRIM1 CRIP1 CRNKL1 CROT CRTAM CRYBA1 CRYBG3 CRYM CSMD1 CSMD3 CST3 CSTA CSTF1 CTNNB1 CTNS CTSO CTSS CTTNBP2 CUL2 CWC25 CXCL12 CXCL8 CYB5R2 CYP20A1 CYP24A1 CYP2J2 CYP2W1 CYP51A1 CYTH4 CYTL1 CZIB DAD1 DAGLB DBI DCHS2 DCK DCLK1 DCLRE1B DCP1A DCUN1D1 DDO DDX24 DDX27 DDX28 DDX31 DDX47 DDX59 DDX60 DEDD DEF6 DENND2A DENND2B DENND2D DEPDC7 DEPTOR DGKD DGLUCY DHDDS DHRS7 DHX33 DHX38 DHX57 DHX58 DIS3 DIXDC1 DKK3 DLC1 DLG1 DLGAP1 DMAC2L DMAP1 DMBT1 DMTN DNAAF10 DNAH17 DNAH5 DNAH7 DNAH9 DNAI3 DNAJA1 DNAJC13 DNAJC27 DNASE1L2 DNASE2B DOCK10 DOK5 DOLPP1 DONSON DPF2 DPH2 DPT DPY19L1 DPYSL3 DRAP1 DRC3 DRC7 DSG2 DSTYK DTL DTX2 DTX3L DUSP14 DUSP5 DUSP8 DVL3 DYNC1H1 DYRK1A E2F7 E2F8 EDA2R EDEM2 EEF1A1 EEF1B2 EEF1D EEF1G EEF2 EEFSEC EFCAB10 EFEMP1 EGFLAM EHMT1 EIF2AK2 EIF2B3 EIF2S3 EIF3A EIF3B EIF3E EIF3F EIF3H EIF3K EIF3L EIF3M EIF4ENIF1 ELF1 ELF2 ELFN2 ELL ELOVL6 ELP3 EMG1 EMID1 EML1 ENO1 ENPP3 ENTPD1 ENTPD8 ENTR1 EOGT EPB41L3 EPC1 EPC2 EPDR1 EPHA4 EPHA8 EPHB3 EPM2A EPN3 EPSTI1 EPYC ERAP1 ERBB2 ERC2 ERCC6 ERCC6L ERFL ERI2 ESD ETAA1 ETS1 ETS2 ETV7 EVI2B EVL EVPL EXO1 EXOC3L2 EXOC8 EXPH5 EXTL2 EYA3 F13A1 FAABTP FADS2 FAF2 FAM114A1 FAM13B FAM171B FAM181B FAM187A FAM193A FAM20C FAM219A FAM222B FAM3C FAM78A FANCB FANCG FAP FASLG FASN FASTKD2 FASTKD3 FAT1 FAT2 FBN1 FBXL14 FBXO28 FBXO33 FBXO34 FBXO42 FDPS FDX1 FDXACB1 FECH FEN1 FERD3L FERRY3 FEZ1 FEZF2 FGL1 FHIT FIRRM FIS1 FKBP10 FKBP14 FKBP1A FKBP7 FKBP9 FLCN FLRT2 FLRT3 FLT4 FLVCR2 FMNL1 FMOD FMR1 FN3K FNDC10 FNIP1 FNIP2 FREM2 FRMD4B FRMPD3 FSBP FSHR FSTL1 FTCD FTO FTSJ1 FTSJ3 FZD2 FZD4 FZD9 GAB1 GAB3 GABRD GABRP GADD45B GADD45GIP1 GALNT15 GALNT17 GALNT9 GAN GAPDH GAS1 GAS7 GBP1 GBP2 GCAT GCC1 GCGR GCH1 GCLC GCNT7 GDF15 GDF9 GDPD5 GEM GEMIN4 GFRA1 GGA2 GGPS1 GGT5 GGT7 GHRH GIMAP8 GINS1 GINS2 GIPR GJA8 GJC1 GLE1 GLIS3 GLMN GLT8D1 GLT8D2 GLUL GMDS GNB5 GOLGA4 GOLGA7B GOLGB1 GPAM GPAT3 GPATCH1 GPATCH3 GPC1 GPD1L GPR137C GPR174 GPR183 GPR42 GPR61 GPR83 GPX7 GPX8 GRAP GRIA1 GRIN2B GRSF1 GSN GSTT1 GTF3C3 GTF3C5 GXYLT2 H1-0 H1-10 H2AC20 H2AZ2 HACD2 HAGH HAPLN3 HARBI1 HAS2 HASPIN HAUS1 HAUS3 HDHD2 HDHD5 HDLBP HDX HELB HELQ HELZ HEPHL1 HERC3 HEY1 HEYL HFM1 HGF HHEX HIC2 HIF1AN HINT1 HINT2 HIVEP3 HLA-DRB1 HMCN1 HMGCS1 HMX3 HNRNPA1 HNRNPDL HOOK3 HOPX HORMAD1 HOXA2 HOXB1 HOXB4 HPS4 HPS5 HPS6 HS1BP3 HS3ST3A1 HSP90AA1 HSPA12A HSPA14 HSPBAP1 HTR2B HTR3C HTRA1 HYAL2 HYAL3 HYDIN ICE2 ICOSLG ID1 IDI1 IFI35 IFIH1 IFIT5 IFITM3 IFITM5 IFNAR1 IFNB1 IFNG IFNK IFNLR1 IFRD1 IGF2BP2 IGF2BP3 IGFBP2 IGFBP4 IGHMBP2 IGSF11 IGSF3 IKBKE IL12A IL12B IL16 IL17C IL17RE IL17REL IL1B IL21R IL23R IL31RA IL33R IL34 IL4R INF2 ING3 INHBA INPP5D INPP5E INSIG1 INSYN2A INTS15 INTS6L INTS7 IPO5 IPO9 IQCE IQGAP2 IQUB IRF1 IRF3 IRF8 ISG20L2 ISLR2 ISM1 ISM2 ITGA1 ITGA11 ITGA8 ITGB3 ITGB6 ITGB8 ITM2A ITPKA ITPKB ITPR3 ITPRID2 IVNS1ABP IYD JADE3 JAKMIP2 JAM3 JMJD7 JPH3 JUND KANSL2 KAT2A KAT2B KAT8 KATNA1 KAZN KBTBD12 KBTBD3 KCNB1 KCNH1 KCNH5 KCNJ16 KCNJ4 KCNJ5 KCNK16 KCNK3 KCNMB1 KCNMB2 KCNN2 KCNS1 KCTD1 KCTD16 KCTD7 KDELR2 KDM2B KERA KIAA0040 KIAA0753 KIAA1217 KIAA1755 KICS2 KIF18B KIF24 KIF25 KIF3C KIF5A KIRREL3 KLB KLF15 KLF2 KLF5 KLF9 KLHDC10 KLHL12 KLHL22 KLHL6 KLHL8 KPTN KRABD3 KREMEN1 KRT6C KYAT3 L3HYPDH L3MBTL2 L3MBTL3 LAMA3 LAMC2 LAMP2 LARP6 LARP7 LAS1L LCAT LCP1 LCP2 LCT LEKR1 LEO1 LEPR LEPROT LFNG LGALSL LGSN LHFPL4 LHX6 LIF LILRA6 LIMA1 LIN54 LINS1 LMCD1 LMO2 LMOD3 LNPEP LNX2 LONRF1 LONRF3 LPL LPP LRBA LRCH2 LRIG3 LRP1 LRP3 LRRC40 LRRC42 LRRC51 LRRC71 LRRFIP1 LRRN4 LSP1 LTBP1 LUM LY6E LY96 LYG2 LYPLAL1 LYSMD3 MACO1 MACROH2A2 MAD2L1BP MADCAM1 MALL MALT1 MAMDC2 MAML3 MAN2A1 MANBA MANBAL MANEAL MAP10 MAP1B MAP2 MAP2K6 MAP3K14 MAP3K8 MAP7 MAPKAPK3 MARCHF1 MARCKSL1 MARK1 MAST1 MASTL MAT1A MAT2A MBP MCL1 MCM10 MCM6 MCM9 MCMBP MCTP2 MDFI MED13 MED14 MED17 MED22 MED26 MEIKIN MELTF METTL13 METTL16 METTL24 METTL4 MFAP5 MFSD8 MGA MGAT5 MGLL MGME1 MIA2 MICAL1 MIEF2 MIER1 MIER2 MIF MIIP MINAR1 MIOX MIS12 MITF MLH1 MLLT10 MMP16 MMP2 MMP3 MMP9 MMS22L MNX1 MOB3C MOV10 MPEG1 MPHOSPH10 MPP3 MPZL2 MRC2 MRE11 MREG MRGBP MRM1 MRM3 MRPL46 MRPS35 MS4A12 MSH6 MSL2 MSMO1 MST1 MSX2 MTA3 MTAP MTCL2 MTCP1 MTFR2 MTG2 MTHFD2 MTMR11 MTMR2 MTMR3 MTRF1L MTRR MTUS2 MTX3 MUC4 MVD MX1 MXI1 MYB MYBL2 MYCL MYH11 MYH7 MYO15A MYO16 MYO5A MYO5C MYOC MYOM1 MYORG NAA25 NABP1 NACAD NAE1 NAF1 NAGPA NANOS3 NAPEPLD NAT1 NAT10 NBAS NBL1 NBN NCALD NCBP2 NCBP3 NCF4 NCOA6 NDC80 NDE1 NEDD9 NEFH NEMP1 NETO2 NFATC1 NFIB NFKB1 NFKB2 NFKBIA NFKBIE NFKBIZ NHLRC1 NHS NIBAN1 NID1 NIM1K NIPAL3 NIT1 NKAIN2 NKAPD1 NKRF NLK NLRC5 NLRP1 NME2 NMI NMRK2 NMT1 NOLC1 NOM1 NOP2 NPAT NPR3 NPS NR2F2 NR5A1 NRCAM NREP NRP1 NSA2 NSMF NSUN2 NT5C3B NT5DC1 NTAN1 NTN4 NTRK3 NTS NUAK2 NUDT19 NUDT8 NUGGC NUP35 NXPE3 OAT OCLN ODC1 OIT3 OLFML1 OPTC OPTN OR14A2 OR2V1 OR51E2 OR51G2 OR51M1 OR52I2 OR52K2 ORC1 ORC5 ORC6 OSBPL1A OSBPL9 OSGIN2 OSTF1 OSTN OTUD4 OXCT1 P2RX2 P2RX5 P3H2 P4HB PALB2 PALMD PANK1 PANK3 PANX1 PAPLN PAPPA2 PAQR3 PARP12 PARP14 PARP9 PARPBP PAX7 PAXIP1 PCDH11X PCNA PCNX2 PCYOX1L PDE12 PDE3A PDE4B PDGFD PDGFRA PDIA2 PDLIM1 PDLIM7 PDZRN4 PECAM1 PEX11G PEX12 PEX14 PEX26 PFAS PFDN4 PFKFB1 PGAM5 PGS1 PHAX PHC3 PHF11 PHF12 PHF2 PHYKPL PI4K2A PIAS4 PIGA PIGH PIGK PIGR PIGY PIK3CB PIK3CD PIK3R1 PIK3R4 PIM3 PIP4P1 PISD PJVK PKD2L1 PKDCC PLA2G10 PLA2G15 PLA2G3 PLA2G4B PLA2G7 PLAGL2 PLAT PLBD2 PLCD1 PLCG1 PLCG2 PLCXD1 PLD6 PLEKHD1 PLEKHF1 PLEKHG7 PLEKHS1 PLIN3 PLK3 PLPP6 PLXNA1 PM20D1 PM20D2 PMAIP1 PML PMS1 PMS2 PMVK PNRC1 PODN POFUT2 POLD4 POLDIP3 POLK POLL POLQ POLR1B POLR1D POLR3F POLR3G POMK POP1 POP4 POSTN POU2F1 POU2F3 POU3F2 PPARG PPBP PPFIBP1 PPIC PPID PPIF PPL PPM1L PPP1R15B PPP1R26 PPP1R8 PPP2R3A PPTC7 PRDM1 PRDM11 PRDM4 PRDM5 PREB PRIMPOL PRKCD PRKCH PRKCQ PRKG1 PRLHR PRLR PRMT2IP PROS1 PROX1 PRPH2 PRR18 PRSS12 PRTG PSAP PSD3 PSMD12 PSMD6 PSMF1 PSPC1 PSTPIP2 PTAFR PTBP3 PTGES PTGES2 PTGFR PTPN22 PTPRF PTPRG PUS10 PWP2 PWWP2A PXK PYGO2 PYROXD1 QRICH2 RAB11FIP1 RAB11FIP2 RAB23 RAB32 RAB39B RABEPK RABGEF1 RABL3 RACK1 RAD50 RAD51 RAD51AP1 RAD51B RAD51D RAD54B RAD54L RAI1 RAP1GAP RAP1GAP2 RAPGEF1 RAPGEF3 RAPGEF4 RASGEF1B RASGRF1 RASL10B RASSF5 RASSF6 RBL1 RBM17 RBM43 RBM44 RBMS3 RCAN2 RCC1 RDH5 REC8 RECQL4 REEP5 REL RELT REN RERG RETREG3 RFC1 RFFL RFK RFT1 RFTN1 RFWD3 RGCC RGP1 RGSL1 RHBDD1 RHOF RHOG RHOU RIC8A RILPL1 RIMOC1 RIN3 RIOK1 RIOX1 RIPK2 RIT1 RLF RMI1 RMP24 RND3 RNF103 RNF111 RNF139 RNF14 RNF168 RNF185 RNF19B RNF208 RNF213 RNF214 RNF216 RNF44 RNF8 ROBO1 ROGDI RORC RPA1 RPAP2 RPE65 RPL11 RPL13 RPL14 RPL15 RPL17 RPL18A RPL21 RPL22 RPL23 RPL23A RPL24 RPL26 RPL27 RPL29 RPL3 RPL30 RPL31 RPL32 RPL34 RPL35 RPL36 RPL36A RPL37 RPL37A RPL39 RPL3L RPL4 RPL5 RPL6 RPL7 RPL7A RPL8 RPL9 RPLP0 RPLP1 RPLP2 RPP25L RPS10 RPS11 RPS12 RPS13 RPS14 RPS15 RPS15A RPS16 RPS17 RPS23 RPS24 RPS25 RPS27 RPS27A RPS28 RPS29 RPS3 RPS3A RPS4X RPS6 RPS7 RPS8 RPSA RRAD RRAGA RSAD2 RSBN1L RSKR RUBCN RUFY2 RUNDC1 RUNX1 RUSF1 RWDD2B RYR3 SACK1B SAMD11 SAMD9L SAMHD1 SART3 SASH1 SASS6 SATB1 SAXO1 SAXO6 SCAF8 SCAP SCARF1 SCG5 SCML2 SCN4B SCNN1A SCNN1G SCP2 SCRN1 SCRN3 SCUBE3 SCYL3 SDAD1 SDC4 SDCBP2 SDE2 SDF2 SDR42E2 SEC24A SEC24B SEC24D SEC31A SEC61B SELE SEMA3D SEMA3G SEMA4G SEMA5A SEMA5B SEMA6C SEMA7A SENP5 SERINC4 SERINC5 SERP1 SERPINB1 SERPINB6 SERPINE2 SERPINF2 SESN2 SESN3 SETD6 SETD7 SETDB2 SF3A3 SFR1 SFXN1 SGCD SGK1 SGSM1 SH2B3 SH2D1B SH2D4B SH3BGRL SH3BP2 SH3PXD2A SH3TC2 SHC4 SHISA2 SHISAL2A SHOC2 SHROOM2 SHROOM4 SHTN1 SIAH1 SIDT1 SIMC1 SIPA1 SIPA1L1 SIRPA SIX6 SKA3 SLA SLBP SLC13A4 SLC14A2 SLC15A4 SLC16A2 SLC16A3 SLC16A7 SLC18A2 SLC19A2 SLC1A6 SLC1A7 SLC20A2 SLC22A15 SLC22A4 SLC22A5 SLC22A6 SLC24A4 SLC25A13 SLC25A3 SLC25A33 SLC25A38 SLC25A6 SLC26A9 SLC28A1 SLC29A4 SLC2A13 SLC2A6 SLC30A4 SLC34A1 SLC34A2 SLC35D2 SLC36A1 SLC37A1 SLC38A10 SLC38A4 SLC39A3 SLC43A2 SLC44A1 SLC46A2 SLC4A1AP SLC4A4 SLC5A11 SLC5A3 SLC67A2 SLC68A1 SLC6A6 SLC7A3 SLC7A6 SLC9A3 SLCO1C1 SLCO3A1 SLIT1 SLTM SMAD3 SMCHD1 SMIM13 SMIM14 SMKR1 SMPDL3A SMYD2 SMYD3 SMYD4 SNCAIP SNED1 SNRK SNRNP35 SNTB1 SNW1 SNX10 SNX16 SNX21 SNX30 SOCS1 SOCS6 SOS1 SOST SOWAHC SOX2 SOX7 SP2 SPARC SPATA1 SPATA18 SPATA2 SPATA2L SPECC1 SPHK1 SPI1 SPINK5 SPO11 SPON1 SPOP SPPL3 SPRED2 SPRY2 SPRY4 SPTB SPTBN1 SPTBN5 SRC SRF SRSF3 SSBP2 SSC4D ST3GAL1 ST6GALNAC3 ST6GALNAC6 ST8SIA5 STARD3 STARD8 STARD9 STAT1 STAT2 STEAP1 STEAP4 STIM1 STING1 STK40 STMN3 STOML1 STRIP1 STX17 STX3 STX4 STX6 STXBP3 STXBP4 STYK1 SUCNR1 SUGP1 SUGP2 SULT1B1 SULT2B1 SULT4A1 SUPT5H SVIL SYCP1 SYDE1 SYDE2 SYNJ2 SYNM SYT1 SYT15 SYT2 SZRD1 TAAR1 TACR2 TADA2A TAF1B TAF4B TAF5L TAGLN TAP1 TAP2 TAPBP TAPBPL TASOR TATDN1 TBC1D30 TBCB TBKBP1 TBP TBX18 TBX22 TBXT TCEANC TCEANC2 TCIRG1 TCP11 TCP11L1 TDRD7 TDRKH TECTB TEK TEKT2 TEKT5 TENT2 TENT5A TET2 TEX2 TFB2M TFCP2 TFDP1 TFIP11 TFPI TFRC TGFB3 TGFBI TGFBR3 TGIF2 THBD THNSL1 THOC6 THSD7A THUMPD1 THY1 TICAM1 TICRR TIFA TIGD3 TIMP3 TIPIN TJAP1 TJP2 TJP3 TLCD1 TLK2 TLL1 TLR2 TLR3 TLR6 TM2D3 TM4SF18 TM6SF1 TMCO4 TMEM121B TMEM130 TMEM132B TMEM132D TMEM140 TMEM158 TMEM168 TMEM209 TMEM221 TMEM229B TMEM242 TMEM268 TMEM269 TMEM35B TMEM51 TMEM63A TMEM68 TMEM80 TMIGD1 TMLHE TMPRSS5 TMSB4X TMT1A TNFAIP1 TNFRSF11A TNFRSF11B TNFRSF18 TNFRSF25 TNFRSF6B TNFRSF9 TNFSF15 TNIP2 TNN TNRC18 TNRC6C TNXB TOMM20 TOMM7 TOP1 TOP3A TOPORS TOR1A TOR1AIP1 TOX3 TPCN2 TPGS1 TPPP TPPP2 TPRA1 TPRG1L TPRKB TPST1 TPT1 TRAF2 TRAF3IP2 TRAF5 TRAFD1 TRAIP TRAK1 TRANK1 TRERF1 TRHR TRIM13 TRIM25 TRIM27 TRIM37 TRIM66 TRIM7 TRIP13 TRIT1 TRMT5 TRMT6 TRPC3 TRPM8 TSC22D2 TSEN15 TSEN54 TSKU TSNARE1 TSPO TSPO2 TST TTC29 TTC31 TTL TTLL11 TTLL4 TTLL9 TUB TUBB3 TUBD1 TUBGCP4 TUFT1 TUT4 TWNK TXLNG TXN TXNDC11 TXNDC12 TXNL1 TYRO3 TYW5 UACA UBB UBE2W UBE3D UBL7 UBOX5 UBXN10 UBXN6 UCN3 UEVLD UGDH UGGT2 UGP2 UMODL1 UNC13D UNG UPF1 UQCC5 URM1 USP10 USP16 USP18 USP28 USP33 USP35 USP37 USP8 USPL1 UTP6 UTRN UTS2R UVRAG VAPA VAPB VASH1 VAV3 VCAM1 VCAN VEPH1 VEZF1 VIL1 VIPAS39 VMA21 VPS11 VPS13B VPS33A VPS33B VPS37C VPS54 VRTN VWDE VWF VXN WAC WDCP WDFY4 WDHD1 WDR3 WDR91 WIPF2 WIZ WLS WNT4 WNT5B WNT8B WWC1 XAF1 XK XRRA1 XYLT1 YARS1 YBX1 YOD1 YPEL2 YTHDF1 YTHDF2 ZBED1 ZBTB2 ZBTB20 ZBTB35 ZBTB37 ZBTB39 ZBTB45 ZBTB6 ZBTB8B ZC2HC1C ZC3H10 ZC3H11A ZC3H11D ZC3H12D ZC3H14 ZC3H18 ZCCHC14 ZCCHC2 ZCCHC24 ZCCHC8 ZDHHC18 ZDHHC4 ZDHHC9 ZFY ZGPAT ZGRF1 ZHX2 ZMAT4 ZMYM4 ZMYND19 ZNF280D ZNF281 ZNF316 ZNF318 ZNF326 ZNF341 ZNF385D ZNF414 ZNF451 ZNF462 ZNF488 ZNF518A ZNF530 ZNF593 ZNF621 ZNF706 ZNF777 ZNFX1 ZNG1B ZNRF3 ZP3 ZPLD1 ZSWIM7 ZZZ3
